Paper: PMC11932687
Gene lists read by software from the paper's tables and supplementary files (Rummagene). Names were converted to human gene symbols, whatever the organism studied; row order is not kept.

Column: mmc2.xlsx-Table_S2-Table_S2_The_primer_sequences_for_RT-qPCR
Genes (13): ACTB CHGB EEF1A1 FTH1 GAPDH JCHAIN PGM1 RBP7 RPS24 SFTPC SULT1C3 TNNT2 VPREB3

Column: mmc2.xlsx-Table_S4-Unnamed_1
Genes (12): ACTB EEF1A1 FTH1 GAPDH RPL14 RPL37A RPLP1 RPS10 RPS24 RPS8 SERF2 UBA52

Column: mmc2.xlsx-Table_S6-Unnamed_2
Genes (78): A2M ACTC1 ACTG2 ACTN2 AHSG AK1 AKR7L AMBP APOA4 APOH CACNG1 CASQ2 CCL26 CCNB1 CHGA CHGB CKM CSRP3 CSTA CXCL13 F10 FABP1 FGA FGB FGG FGL1 GC GPD1 GPI HMGB1 JCHAIN LYG2 MB MIOX MSMB MYL10 MYL2 MYL3 MYOZ2 NME4 NPPA PCK1 PCLAF PDLIM3 PDLIM5 PDZK1IP1 PFKM PGAM1 PGM1 PLAC8 PLN PLVAP PSPH PYGM RARRES1 RBP7 RGN RPL3L SFTPA1 SFTPA2 SFTPB SFTPC SLC34A1 SLN SPINK5 SPP2 SULT1C3 TF THYN1 TMOD4 TNNT2 TNR TPI1 TST TTR UBE2C VPREB3 VTN
